Paper: PMC12064521
Gene lists read by software from the paper's tables and supplementary files (Rummagene). Names were converted to human gene symbols, whatever the organism studied; row order is not kept.

Column: 41687_2025_866_MOESM1_ESM.docx-2-; 41687_2025_866_MOESM1_ESM.docx-4-Unnamed_0; 41687_2025_866_MOESM1_ESM.docx-6-Unnamed_0; 41687_2025_866_MOESM1_ESM.docx-7-Unnamed_0
Genes (10): ATP5PF F10 F11 F12 F2 F3 F5 F7 F8 F9
